Source: Rummagene, which extracts columns of genes from supplementary tables. Genes are given as human symbols even where the study used another organism, and not in the table's order.

Genes (68): PTX3, TSHR, AKT2, IL6ST, RORC, THBS1, CSF1R, MMP9, CLDN4, SORT1, ANGPTL2, DUOX1, BIRC5, BMPR1B, LCP2, PIK3CB, SDC2, S100A14, FOS, PIK3R5, ANGPTL4, MICB, TG, PROCR, SPP1, PDGFRL, BMP7, OSMR, FPR1, CYLD, MSR1, ARG2, TLR4, HGF, PLTP, PLAUR, PDGFRA, PI15, TEK, SEMA6D, CD209, LTBP1, CCR1, PTGER2, DUOX2, C5AR1, DKK1, CMTM4, NRAS, NR3C2, GREM1, IL2RA, BTC, FGFR2, CXCL5, MMP12, PAK1, CAT, RORA, ANGPTL1, CXCL6, PTGFR, PSMC2, PRKCQ, OXTR, PIK3R1, ESR1, CDH1
Column: 12935_2021_1939_MOESM3_ESM.docx-0-Unnamed_0
Caption: compared with the high-differentiated group, the interferon gamma response (NES = 2.15, p = 0.00**3**)  Additional file 3: Table S1. Univariate analysis of prognosis-associated risk factors for low-differentiated PTCs in TCGA database

Paper: PMC8067302
